Source: Rummagene, which extracts columns of genes from supplementary tables. Genes are given as human symbols even where the study used another organism, and not in the table's order.

Genes (1619): PSMD14, DENR, NDUFA11, DHX37, RPL4, PYROXD1, SNRNP40, POLA2, TRAPPC8, SF3B3, PLK1, WDR36, RPL15, NOL11, RPS21, TUBA1C, TIMM29, ZFC3H1, IFNL2, HSP90B1, GRWD1, VDAC1, TSEN2, MAD2L2, MED26, DR1, EIF6, ACTR1A, EIF1AX, SKIC8, POLD1, MED11, FBL, VMP1, CSTF1, RPL18A, GPN1, B3GALT5, TAMM41, CDC16, ALG2, ACIN1, ABT1, PPA1, RPS9, ATP6V1E1, HRK, LENG8, AFG2A, RPL22, SAMM50, OSBP, MRPL4, CPSF2, RABGGTA, MAP1LC3B, NFYC, SF3A1, COQ2, CYCS, ANAPC10, POLR3A, RPS15, COPS3, TFIP11, DNAJC8, BUD13, BACC1, SNRPE, COPG1, PPP1R15B, RPA1, MCM3AP, NPAT, SUGP1, FSHB, SEC16A, EIF3B, NCBP1, PCF11, BORA, PPP2R3C, USP10, PRPF38B, SNAPC2, RPSA, CEP131, POLR2K, PKMYT1, EIF2B1, NAA10, PPP4C, EXOSC2, ISG20L2, RELA, XRN2, LONP1, WDR75, NUF2, SNW1, GSPT1, DNAJC17, TCERG1, GAPDH, PSMD11, CCT5, C19orf53, RNPS1, NUBP2, RFC2, SIN3A, MCM10, BOP1, DNM2, GTF2H4, SPRTN, NOC2L, VPS18, RPL12, RPP14, MYO1H, UPF1, MIS18BP1, MCRS1, CRNKL1, MRPL37, POLR2L, KMT5A, DIMT1, MAGOH, DDB1, NDUFB9, ZBTB35, SBNO1, MED9, USP37, TEFM, SEC13, RPLP2, ARCN1, POLR1E, NUP98, GTF2E2, TIMM44, RPS4X, CHMP7, ATP6AP1, FTSJ3, ZNHIT6, ATRIP, KCMF1, ELL, KCNJ12, RCC1, RNPC3, NOL12, SKA1, TAF2, NUTF2, LSM4, RPF1, SMG6, NCAPD2, GLE1, TMA7, ANAPC5, FAM184B, CDT1, SRP19, LAMTOR3, AP2M1, CMTR1, INTS5, RAE1, RPL21, TUBB, IMP3, TELO2, SDHC, PLK4, NAA25, NPM1, VBP1, PSMB5, PDRG1, EIF1AD, RPL13, EXOC1, SNRPG, WDR83, UBE2M, NUP153, DUT, POLR3F, SPC24, WNK1, MT1H, GTF3A, TAF6, THOC5, LIN52, RPS19, DDX56, ANAPC2, CUL1, GGPS1, ETF1, CCAR1, ANAPC11, PRPF38A, EIF3G, NDC1, SRPRA, SNAPC1, KIF4A, MAK16, RPS16, MRPS14, GGTLC2, DMRT2, RPL34, COPS4, MOB4, GGTLC1, HEATR1, RPL19, NUP214, SCFD1, THOC3, CENPM, TSR1, RPL38, PAM16, POLE2, NELFCD, RMI1, PSMD6, WDR70, SFSWAP, DNAJC9, MAD2L1BP, LRRC37B, RBMX2, INS, POP5, SF3A3, MRPS7, NEDD1, NRBP1, RPS24, ACTL6A, POLA1, TUBGCP6, ZCCHC9, MYC, RNF4, NCAPH2, RPL6, CINP, METTL14, MRPL53, MST1, TGS1, RPE, KIF18A, WDR12, SARNP, TAF1, DHPS, IPO7, RSL24D1, PDCD11, SPDYE1, ADAT3, PRIM1, MRPL9, HINFP, HNRNPM, PSMB6, GBF1, CCNK, TAF1D, RINT1, KIF20A, CDK2, RAD51D, YJU2B, NSL1, TERF1, RBBP8, DUXA, RBM22, LETM1, RPL23A, RPL5, CHCHD1, SF3B4, ALG1, WDR18, OIP5, MCM2, PRMT5, TXNL4A, MRPL21, LCE1E, POLR2G, TIMM9, CWC22, VPS25, ALDOA, NVL, NKAP, PKM, HAUS8, POLR3H, VPS28, EMC3, OSTC, NOP58, NCAPD3, POLR3C, TAF1A, LAS1L, PSMA4, CRIPTO, POTEM, INTS4, POP4, CCT8, NUDT21, MRPS11, LCE1A, MAT2A, COPS5, SMARCE1, SDHD, TBCA, INHBE, AFG3L2, CRLS1, TFAM, AURKA, EXOSC4, MCM3, GMPPB, PRC1, PGAM1, PPP1R10, DDX3X, POP7, RUVBL2, RPS14, FXN, DTYMK, GEMIN7, LAMTOR4, GABPA, MRPL49, SEC61A1, IPO9, CPSF4, NUDC, PYURF, VCP, UBC, CAPZB, PUF60, THG1L, CDC27, ZNF730, NAE1, TP53RK, SF3B2, TPI1, FARSA, MASTL, MRPL38, CDC7, CCDC59, UBAP1, HMGCS1, CTNNBL1, ANAPC4, DDX20, NDUFAB1, BCCIP, ARMC7, SGO1, RAN, YJEFN3, RPS5, PFDN5, DHX33, PRP4K, ECD, LCE2A, TIMCC, DCTN3, SNU13, RPL37A, TBCC, SSU72, SSBP3, CHAF1A, RPL9, METTL17, EIF2B5, ALG14, PRPF40A, CLNS1A, EFL1, SLC35B1, TRRAP, ZNHIT2, ATP6V1A, CFC1, KRT8, ZNHIT3, CSTF3, U2AF2, KTI12, USP36, IMP4, CWC25, SRCAP, TSR2, RBM25, RPS18, TXNL4B, FNTB, PSMC6, RPL30, INCENP, BPTF, POLR1C, GTF2H1, EEF1G, CENPI, SPDL1, EP400, UTP11, TOR2A, HIRA, NUMA1, TARS2, ZNF611, DNAJA3, WBP1, TRAPPC3, CSNK2B, MRPS18A, NSA2, DDX46, HSPA5, DDX55, ELP3, CENPW, TUBGCP4, ZNF593, MED27, UBR4, RNF144A, MED18, PIK3C3, SLU7, CADM4, UTP23, EIF1, RPL14, SDE2, DONSON, UBTF, XRCC6, RBM10, UTP3, RPAP3, MRPL43, LTV1, HAUS6, EIF4E, PHAX, ZNF559, SRSF10, GEMIN6, POLR2C, RPL24, UBE2I, RPL8, GMPS, MRPL24, EIF5A, CHERP, PHB1, MAX, COX5B, CDC23, TRMT5, TXN, NISCH, RAD17, COX6A1, UBE2N, PC, CENPL, SNF8, LSM7, USPL1, BRD4, RPL7, RNMT, GTF2F1, GIMAP4, RPL26, C1QBP, FCF1, NUP43, SUMO2, BCL2L1, GTF2H2, ZMAT2, TTI2, METAP2, NOC3L, CSNK1A1, HSPA9, CPSF3, XAB2, CLEC18C, COG4, SLBP, SRP72, ZC3H8, CTR9, TRAIP, CNOT1, SNAPC3, GTF2A2, HTATSF1, RPL31, SNRPD1, CEP192, SPC25, TRMT10C, POLR1H, RABGGTB, SARS2, EXOSC6, NGDN, RRN3, PSMA1, POLE, RPA2, UTP4, DDX47, DDOST, TCAF2, COPB1, UXT, DOHH, PRPF31, DDX51, SMG5, XRCC5, CCDC137, EIF3M, TUBGCP3, WDR74, CDC6, NIP7, DPAGT1, CTU2, ILF2, NUFIP1, POLR1A, TSG101, SETD1A, GTPBP4, GAR1, STX18, RNF123, POU5F1B, KLC2, DYNLRB1, VPS51, TPX2, LSG1, PSMA3, COG1, MRPS21, PAFAH1B1, FIP1L1, VPS33A, KANSL1, PSMD8, RBM14, RBMX, RABL2A, DHX8, POP1, RPTOR, NUP54, RPL27A, CLTC, LSM11, MRPS5, YEATS2, MCM4, INTS8, MED14, SIAE, PRPF8, MRPS23, ILF3, TRAPPC11, CRCT1, KDM8, GTF2A1, NUP93, ISCU, PNO1, RPS23, PMF1, TINF2, ACTR10, ATP6V1D, ACTG1, RPL7A, YKT6, GPR61, METAP1, AARS2, ARGLU1, PISD, PES1, POMP, DHX38, CACNB3, EIF5, DBF4, RMP64, ELAC2, RPS25, GNL2, RPL35A, EDN3, TFDP1, SPAG5, ACTR2, TTC27, ABCE1, PNPT1, CDCA5, WDR3, DDX21, CREB5, SNRPC, BRF1, NSF, POLR2E, SRSF2, RPS27A, AURKB, PSMB3, PPAT, CENPT, EIF4G2, CA5A, EIF3E, MED28, RASA4, MVK, YEATS4, KIF11, RBM42, RPL17, DHX9, DCTN6, RPS29, ERCC2, POLR3B, USP17L5, SYS1, HAUS7, RFT1, SSB, DYNC1I2, RBBP4, MRPL57, SUPT5H, COPS8, TSLIG1, RCL1, THOC7, RPL18, POM121C, DYNC1H1, MRPL55, GFER, BUB3, HNRNPH1, TOP2A, POTEG, NAA50, TUBA3D, SURF6, TIPIN, GTF3C4, RNF40, PTPN23, GTF2H2C, NOM1, MED7, EIF2B4, MRPS12, CDK7, USP8, NUP133, EIF4B, RTEL1, COXFA4, POLD3, DDX59, GEMIN4, CDC26, CCT3, ATP2A2, EIF3H, SF3B1, PLRG1, NHP2, RPL36AL, SSRP1, MRPS28, CLP1, TTC1, PLA2G10, MDN1, LST1, SYMPK, CHMP4B, THAP1, MRPL10, NCAPG2, PSMG3, DDX52, IARS2, TCF7, CCT2, RPS10, CCT4, YPEL5, RPL10A, ARPC3, SAP18, MED6, ADSL, SNRNP48, MT1B, PDPK1, PYM1, UTP18, TONSL, PGS1, VMA12, DBR1, HUWE1, CKAP5, LCE2B, ORC4, PSMA7, EXOC5, POTEI, COX5A, BRIX1, PFDN6, LCE5A, COASY, VPS41, MYBBP1A, RANGAP1, ZNF468, MAD2L1, LRR1, NELFA, MMS22L, HNRNPU, NXF1, RANBP2, PPIE, HMGCR, HGS, GEMIN5, MRPS35, NLE1, MRPS10, MRPL27, HSPD1, SRP9, ALG11, UBE2D3, STX5, METTL16, GOSR2, HAUS3, DHDDS, OTOP1, NAT10, NOP2, RPL27, AKIRIN2, MRPL14, MTOR, TADA2A, MZT1, DCTN2, MRTO4, RBBP6, RBMXL1, TIMELESS, BCAS2, MCM7, PGAM4, TRNT1, WDR7, COA5, NPIPA5, MAGEA6, TOMM22, ZNF705G, INTS1, TEX10, CHCHD4, MIS12, TUBG2, RPL11, ZNF331, JAZF1, CEBPZ, EEF1A1, DHFR, VPS35, AAMP, RACGAP1, WDR77, URI1, NOP9, SRP54, DDX49, WDR5, PSMG4, MRPL36, PHB2, RRS1, ZNF407, PRPF19, TRAPPC5, SUDS3, SCYL1, FEN1, ATP6V1B2, KIN, SEH1L, KANSL2, TUBG1, PPIL1, UQCR11, CENATAC, DHFR2, SYF2, TTF1, DDX54, UBQLN4, CACTIN, FDXR, COPS2, POLR3E, MT1E, BRD8, FAU, RPN1, GINS4, WDR25, UBA3, AFG2B, NIFK, TMED2, MRPS22, DIS3, NFYB, C9orf78, HAUS5, CNOT3, EIF3D, PPP1R11, SNRNP25, ANGPT4, ESPL1, GINS1, RAB1B, SLC25A3, PRPF4, TBCD, RPA3, NUP62, TAF7, TUBA1B, TFRC, PSMB7, SMC3, PSMD3, MRPL50, BUB1, POLR1B, ATP6V1H, RPAIN, PSMD1, TOPBP1, TUBGCP5, WDR82, SLC9B1, CDC123, LSM5, DCLRE1B, TBC1D28, EIF3I, COX17, PSMC1, RBM17, WDR33, LSM3, ARPC4, PAF1, SUPT16H, DDX42, PTCD3, COG2, RSL1D1, ZBTB11, SNAPC4, RPL32, COPS6, PNKP, RFC5, REV3L, UTP6, ZCRB1, MTPAP, CYP4F2, ELP2, ZNF141, XPO1, YRDC, NASP, UBB, EFTUD2, GJA3, AQR, SNIP1, FNTA, SMC1A, PPIAL4G, TPR, AQP7, SNRPF, USP39, HNRNPK, IFNA21, RPAP1, RUVBL1, SAP30BP, CHD4, RPLP1, DHX16, PREB, NAA35, RFC4, PIP5K1A, POLR2H, SUPT6H, RPL35, EIF4G1, ATP6V0B, CPSF1, MFN2, RPS28, SRSF6, DCTN4, NCAPH, NOL6, RBX1, GTF2F2, DDX11, TTI1, NELFB, SON, SMU1, INO80B, ECT2, SNAPC5, TRIAP1, NUP107, POLR1G, ATF4, SNRNP200, HDAC3, TMEM258, IGBP1, COPA, PPIL2, BNIP1, CDK9, POLR3K, CCNA2, SOWAHC, BIRC5, EXOSC3, UBA2, ELP6, GTF3C1, LSM6, POLR2B, SPCS3, NOP56, NUCLEOLIN, PCNA, KAT8, SART3, GINS3, EIF2S2, SNRPA1, PSMD13, CNN2, MED8, PA2G4, MLX, SFPQ, MRPL32, WARS2, PPP1CA, CCDC86, COPE, RPS3, DAP3, TRAPPC1, CD8B, EXOSC1, GTF2B, RPL36, RPL37, PPP1R2, RTCB, KRABD5, DDX6, SPRYD4, DKC1, DSN1, ZNF492, EIF3F, MRPS27, RCC1L, TOMM40, RNF8, TRIM48, PRPF18, COPB2, CASP2, VMA22, URB1, RHEB, ATP6V1F, PRMT1, POLRMT, RPN2, PCID2, CDC5L, GNL3, POTEE, PRAC1, EEF2, DDX18, NMD3, SEC63, HYPK, TBL3, BCLAF1, PRDM10, CAP1, PSMD4, RBM48, HMGN2, TMA16, ISCA2, KRR1, LSM10, TRMT112, TCOF1, EXOSC5, DAD1, NSUN4, SRRM1, UQCRQ, NUP160, MRGBP, UBA52, LUC7L3, MSTO1, TPT1, STRAP, PDCD2, TSEN54, ATR, MRPL41, PSMB2, PRAMEF18, SF3B5, SRSF7, DDX27, YY1, HAPLN2, SRP68, KPNB1, PPRC1, CHTF8, DNAAF10, PRELID1, SEC61B, CDC42SE1, RPS8, CENPE, KIF23, FBLIM1, INO80, CIAPIN1, PPAN, POLR2F, LYRM4, EIF2S1, EIF4A1, CTDP1, DTL, MRPS34, U2SURP, ORC6, AHCY, SOD1, BMS1, CWF19L2, RNF20, RBM28, GTF2E1, GNL3L, TIMM22, NDUFAF8, SASS6, BUB1B, NLK, ZPR1, TUBGCP2, NDOR1, SDAD1, STIL, ZNF207, ISY1, NEDD8, GTF2H3, PFDN2, RAD51, PABPN1, MED22, SNAPIN, PAXBP1, POLR2I, ROMO1, NOL10, UPF2, COPZ1, SMAGP, TTK, GSDMA, BDP1, ZNF574, GTF3C5, ANAPC1, SRFBP1, NOL8, FNBP4, UBE2L3, EIF2B2, EXOSC8, PSMD2, IFITM3, SMNDC1, RNF113A, UBA1, BYSL, KAT5, RAD21, HJURP, NUBP1, RPL3, TAF1C, MNAT1, PFN1, HMGA1, CTCF, FOXD4, EIF2S3, UBL5, URM1, ICE1, OPA1, HAUS4, PSMG2, EXOSC10, GPN3, ABCF1, WDHD1, TRA2B, NUDCD3, NCBP2, NUP205, PPP2CA, SRSF1, ATP6V1C1, CENPA, MIS18A, ATP6V0C, POLD2, MRPS16, TSEN34, EXOSC9, MMS19, SNRNP27, UTP15, NOC4L, EWSR1, SYVN1, TAF13, RBM39, ACTR6, PNN, NOL9, GPN2, ERH, NUP85, UQCRH, EIF3A, PRPF6, PDAP1, RACK1, VPS13D, ATP23, MRPL35, TUT1, DCTN5, PPIL4, CLASRP, DDX23, TAF5, ATXN10, RPL28, NAPA, ATP1A1, DNMT1, SLC39A7, CFAP20, RSRC2, ATP6V0D1, MBTPS2, BANF1, AK6, SRF, RPS7, MRPL33, ANKLE2, THOC1, DMAP1, FDPS, OSGEP, PSMA5, GRPEL1, RPS6, SRRT, URB2, SNRNP35, TIMM10, CSE1L, TMEM183A, PSMA6, PPP1R12A, SMR3B, AATF, DPH3, EBNA1BP2, PCBP1, KNL1, EXOC3, CMPK1, CDC40, TSFM, PSMA2, SMC6, SMC5, EEF1B2, TAF8, SNRPD3, THOC2, CHAF1B, NUP155, HNRNPL, CHMP6, PWP1, BANP, RPL10, BARD1, RBM19, VPS72, RPL36A, SRPRB, TIMM23, HAUS2, COQ4, BRF2, MOCS3, VARS2, RPP30, DHX15, ALYREF, MED17, INTS7, ARIH1, MARS2, CACNG7, SKP1, INTS2, MED21, RPL13A, ERCC3, MED29, SRSF3, RIOK1, OGT, NDUFA13, PPP1R14B, PGD, SMC4, AIRIM, TOP3A, CDC20, CDK12, MFAP1, PRCC, CELSR2, FSAF1, CHEK1, MEPCE, ELP4, TFB2M, PELP1, IPO13, RPAP2, GNB1L, LCE3A, KRT86, NAA15, CCNH, SMC2, DDX5, CLDN22, ZRSR2, PHF5A, CENPC, IPO11, SKA3, ELP5, RBBP5, PRAMEF4, NRF1, GPKOW, ACTR8, PGK1, MLST8, CCT6A, GTF3C2, SF1, SNRPD2, TARDBP, NDC80, TIMM13, PCBP2, RPS15A, HYOU1, RPP40, MCM5, DDX10, SEC61G, PMPCB, FAM32A, POLR2D, CPSF6, TRAPPC4, NOP10, LILRA6, HSPE1, COG8, ATP6AP2, AGAP6, AURKAIP1, RPS11, RHOQ, NACA, CENPN, ATP6V1G1, YARS2, XPO5, RRP15, WBP11, CCDC107, CHMP2A, LSM2, RPS13, PNISR, GEMIN8, TBCB, RTF1, SART1, RNGTT, NOP16, WDR43, PRELID3B, TCP1, NELFE, TOP1, RPS20, CDC45, PSMD12, MED20, RPP21, COX7B, METTL3, ZC3H18, SHQ1, CDC42, SUPV3L1, RRP1, PSMC4, SNUPN, YBX1, TAF1B, CHMP3, BUD31, PSMC3, TOMM20, NDUFB7, TANGO6, ESF1, NPLOC4, PPP1R8, FBXO5, PPIA, EIF3J, GON4L, HIGD2A, NDUFS5, DDX24, EIF2B3, PAK1IP1, MVD, NFS1, KCNMB1, RIOK2, RPS19BP1, DDX41, SS18L2, RPS12, DNTTIP2, CCNB1, EXOSC7, PSMB4, HBD, MED30, CDC37, PI4KA, NRDE2, CXCL2, DGCR8, SEMA5A, PRPF3, E4F1, NOL7, NOP14, COX7C, RPS2, CRCP, PRRC2A, CDCA8, SENP6, SPOUT1, ORC3, CLEC7A, NUS1, TRHR, TPRKB, RFC3, PELO, CLSPN, AHCTF1, IK, DHX36, PSMC5, RAD9A, RPF2, RPP38, PTPA, RRP12, NCAPG, TBP, MCMBP, SMG1, COG3, INTS9, MCM6, NOB1, RPL23, FDX2, WDR46, NDUFB3, ZMAT5, UTP20, RRP7A, TNPO3, FARSB, MPHOSPH10, EEF2KMT, PPP1R7, HCFC1, NUP88, ABCB7, PPP1CB, MED31, HSCB, ZNF335, TAF12, ARL2, MTBP, CCT7, RPLP0, TTC4, PATE1, NAA20, NOPCHAP1, GINS2, NSMCE3, PPWD1, TAF10, KANSL3, BTF3, SPCS2, INTS3, ALG13, HAUS1, POLR1F, ZBTB17, EIF4A3, SPTLC1, ORC1, USP5, RPL7L1, WEE1, RBM8A, HNRNPC, RAC1, SLC7A6OS, CDC73, SNRNP70, PWP2, PMPCA, CDK1, WTAP, EAPP, MED4, CCDC174, IGFL1, OXA1L, CIAO1, RRP9, SRBD1, RAD51C, PSMD7, NFATC2IP, PSMC2, RRM1, GPS1, SAE1, SRP14, PDCD7, PSMB1, SACM1L, MRPL34, CENPK, SBDS, WDR55, MRPL45, TICRR, SRSF11, UQCRFS1, SMARCB1, NOLC1, MRPS25, KDM2A, TTF2, SDHAF2, YTHDC1, PABPC1, GUK1, SNRPB, ZNF830, SF3A2, EMC7
Column: 12864_2021_8129_MOESM1_ESM.xlsx-FiPer_Slope-ensemble_id

Genes (1945): RACK1, MNAT1, MAD2L1BP, CHMP2A, SEC63, TRAPPC8, HTATSF1, PNPT1, RPL36AL, TFB2M, TRIAP1, KTI12, POLE, NUDT21, MRPL41, C19orf53, NUF2, STRAP, OIP5, H2BC14, RPL35, TAF1A, TTK, PSMD11, MAK16, RPL36A, RPL14, MST1, NBPF3, SSBP3, ILF2, UTP25, ADAM11, METAP1, MRPL14, H2BC12, MRGBP, EXOC4, UQCRC2, OXA1L, SKP1, RFC4, TTI1, SMARCB1, NAE1, NAA15, SVBP, SDAD1, DDX41, EEF1A1, SNAPC3, TRAPPC5, SNRPC, INO80, NUP205, RHOQ, OSGEP, DCTN5, CCT8, PSMG3, DHX16, OSTC, SF3A3, USP36, NSUN4, DDX5, ZNHIT6, DNAJC11, HRK, UTP11, CCT7, SF3A1, RPL37, SRBD1, DYNLRB1, SKA2, SMR3B, CHMP4B, RPL38, H2BC11, TRMT10C, CWC25, SPDL1, DDX42, CDCA8, KANSL1, LRPPRC, BCCIP, SLU7, SDHD, NFRKB, PPP1R14B, ZNF141, VPS33A, MED4, CDK2, GEMIN2, PSMC5, MRPL54, H3-4, PPP2R3C, INTS11, POLRMT, LENG1, SRSF3, COPB1, NDUFAF8, GNL3L, TMED10, UQCC3, GGTLC1, ANAPC11, BUB1, SUPV3L1, NOC4L, RPS20, TIMM13, LSM5, PMPCA, NACA, DHX36, SLC25A10, ZRANB2, NRBP1, ESS2, GMPS, IARS1, MED18, NAA25, SEM1, EEF2KMT, PWP2, PNKP, WDHD1, LCE5A, CHCHD2, SUPT16H, TUBG1, FBLIM1, NUP153, RNGTT, TCOF1, URI1, CCDC59, SUPT5H, NAPA, GON4L, RPAIN, NSL1, NUP62, SDHAF2, CDC123, RUVBL1, GPN2, MPHOSPH10, RPL13A, HAUS6, UNC50, RBM17, PELP1, SNAPC1, PSMB7, MCM2, MCM6, RBM22, CHCHD1, DICER1, AURKA, UBE2I, SETD2, SNAPC5, VBP1, GTF2A2, NOP14, NUP155, SMC5, CHMP6, NSMCE1, VPS37A, SLBP, GRB2, GRWD1, HJURP, GAR1, PRMT1, INTS8, RARS2, TBL3, E4F1, CWC22, IARS2, SRPRA, NUP85, RPLP1, TCERG1, COPG1, POLR2L, GFPT1, PPP2CA, RPL7A, ATP5ME, ACTB, RPP14, PAF1, FARSB, SNIP1, DNM1L, USP37, CAPZB, AATF, CDC27, ATP6V0B, TTC27, DCTN2, ERH, PSMC3, IMP4, CTR9, DDN, AK6, NUP214, RBBP6, FDPS, DHX8, GLRX5, INS, TXNL4B, ATP6V1H, METTL3, TFRC, DCTN4, MRPL39, ABCB7, THOC5, GTF3A, PLRG1, IPO9, TARDBP, ATP6V0D1, PTPN11, TBC1D28, MRPL18, RPL5, TSR2, SRPRB, ZWINT, NDUFC2, TAF1B, UBA2, NOP9, ANAPC4, LSG1, EWSR1, SHQ1, HNRNPC, ZNF407, ORC5, RRP12, CIAPIN1, LAMTOR4, MRPL19, NOC3L, INTS14, ATF4, NAA50, CHORDC1, NRDE2, MOB4, H1-2, RPS3, H3C8, WNK1, SMG8, PPP1R8, WDR33, NCBP2, EXOC3, COG8, GGTLC2, TERF1, SMAGP, ZMAT5, NOC2L, LCE1E, NUP58, CCNB1, FDX2, CA5A, CADM4, RMP64, RPL7, EXOSC2, SASS6, BRCA1, NUP93, SMG7, NPIPA5, SRRM1, SNRPE, CCT6A, DDX1, DRAP1, EIF1AX, ELOC, H2BC5, ADSL, LCE2B, MEPCE, GINS3, H2BC21, ANAPC15, SLC25A3, HSPA5, PSMB5, COASY, SPOUT1, GTF2H2C, PPWD1, CIAO3, PDAP1, PRPF19, LRRC37B, NARS1, SF3A2, RPL10, PAFAH1B1, SNRPG, FAAP20, GTF2H2, TIMCC, CENPA, DDX3X, ZNF780B, MED21, RFT1, RFC3, UBL5, HSPA8, EIF4G2, TCF7, TINF2, MRPL34, ACTG1, TMED2, DYNLL1, BANF1, RSRC2, CDC73, BMS1, RABGGTB, PRDM10, SMC4, DNAJA1, CNIH4, NOL12, EMC1, XRCC2, CNOT9, TMEM183A, NUCLEOLIN, TOMM22, NDUFAB1, SETD1A, PRPF31, WTAP, PGK1, KIF23, CDC40, ELOB, CHMP5, ABT1, LCE3A, SDHC, EIF3J, TUT1, MED1, PABPC1, ZNF676, DNLZ, GINS1, TELO2, GEMIN6, SON, DTYMK, MEAF6, CFDP1, RAB1B, RPL6, NDUFV1, CDIPT, CENPE, PFDN2, RHEB, ZNF730, USP9X, TRIM48, AGAP5, HMGCS1, COPS5, PSMD14, NAF1, H2BC7, CSTF1, TOMM40, UBR4, RPL30, MRPS7, LCE2A, DHFR, TSG101, RBMXL1, HMGA1, CTCF, GEMIN5, DDX51, DPY19L2, GTF2F1, ATP23, DAP3, INTS6, XAB2, SRSF7, NUBP1, REV3L, KANSL2, MED30, GUK1, CTAGE9, TEX10, CRCP, ABCF1, COX7B, INO80B, ATP6V0C, THOC3, LSM6, BRIX1, RNF40, SNRPF, RAE1, MYO1H, RBM39, GEMIN8, EBNA1BP2, UTP15, MYBBP1A, TPX2, CTU2, COA5, RBBP5, GAK, RPP30, DHFR2, H2BC8, DDB1, DDX20, DBR1, SEC16A, PSMG4, MRPS18B, CDK9, TXN, DPAGT1, RBBP8, MRPS10, MT1B, FSAF1, CCDC137, ISG20L2, EXOSC10, NUDC, TTC4, VARS2, TEN1, NFKBIE, PPP1CA, RPP21, UQCRFS1, RPS15, TAF1D, PRP4K, PYURF, RNF4, LETM1, AP2M1, POLR3A, SPCS3, YTHDC1, EIF2B4, ECD, AFG2B, ETF1, MED27, URB2, CDC45, TBCA, SBDS, PPIE, SPAG5, INTS12, DYNC1H1, HDAC3, VPS25, TOX4, HAUS1, MCMBP, MRPS16, PAXBP1, HARS1, ZNF91, MRPL9, SAP130, POP5, COG4, SKA1, INTS15, PNN, ROMO1, GEMIN7, NOP58, UFD1, IMP3, INCENP, NOM1, TARS1, MRPS6, FAM32A, DDX55, HNRNPH1, POLR3K, CYC1, CPSF2, SNRPB, PRAMEF18, PC, H2BC13, CNN2, NUP160, OSBP, SAMM50, MRPS35, BANP, ATXN10, OLFML3, CPSF4, RPL34, NOL11, MRPS11, UQCRH, ELP4, ANLN, MRPL36, ORC3, VMA22, TAF1C, UPF2, CIAO2B, EAPP, CSTF3, TNPO3, LSM4, YARS2, EIF2B3, TONSL, SF3B3, UBC, PSMD2, PCNA, GTF2H4, NELFA, GINS4, KMT5A, MED31, RPL21, RTF1, WDR5, HIRA, EXOC5, SLC25A5, TUBGCP5, MYC, PRCC, RPS24, PDRG1, CCDC174, TMA7, TIMM10, ATP5F1C, DDX10, COPS2, POLA2, BDP1, USP39, POP4, SLC7A6OS, TP53RK, LSM11, ATP6V1A, PDCD2, PSMD6, ZNHIT3, ZNF593, ARCN1, PSMD13, NUP133, POGZ, MRPS22, USP18, DHX9, FNTB, GNL3, ELP5, EMC4, HSP90B1, UQCRQ, IFITM2, PRPF8, CCND1, TRAIP, VTI1B, COX6A1, CXXC1, SUGT1, POLR2K, PRPF4, EIF2S1, EIF2S2, UBE2D3, CYCS, UTP4, NOL10, SS18L2, SRCAP, SOWAHC, RBM14, YPEL5, RPAP1, GNL2, COG6, CCDC86, BCAS2, TOP1, RRM1, MRPS2, PYM1, RRN3, UBE2C, H2BC9, ZC3H18, PSMB3, INTS5, ZNF687, UBE2Z, MRPL37, SRSF6, NRF1, CSNK2B, SPRYD4, DDX24, HYOU1, METTL1, CHTF8, DGCR8, DCTN1, DDX18, VPS35, NGDN, BAP1, PTPMT1, BRF2, CPSF6, COX6B1, RPS29, CDT1, ORC6, PDCD11, EIF2S3, RSL24D1, NUP43, PPIL1, SBNO1, H2AC12, BUD23, EIF2B2, PPA1, RAMAC, THAP1, ACTR2, MRPL58, RPE, DDX52, CLK2, SAP30BP, CDC25A, SMNDC1, SRP19, SRSF11, ANAPC1, RANGAP1, MRPL38, CDCA5, DENR, DDX54, AARS2, ZCRB1, PSME1, EXOSC9, GARS1, LARS1, ZCCHC9, AQP7, LSM7, ARGLU1, TRPM7, CDC42SE1, GTF2H1, EMC3, YY1, RPA1, COX11, SNF8, CENPN, IPO11, MED9, MMS19, SACM1L, MCM4, UQCR11, EXOSC8, ATP5F1B, PGS1, RPN1, DDX39B, NUMA1, FBXO5, PPP1R10, RPL27, SYVN1, EIF1AD, CELSR2, POLD1, RPL28, YARS1, ATP5F1A, MAT2A, RNMT, CENPW, TLK2, PSMB1, MED6, CRKL, SYS1, XRCC3, MRPS27, RPL7L1, RPL32, DDX28, SLC35B1, IGBP1, ING3, ANAPC10, GEMIN4, NOP2, DDX21, PSMD12, NDC80, PKMYT1, INTS3, COPB2, WAC, RPS19, ANKLE2, OGT, H2BC3, CWF19L2, GTF3C5, UQCRC1, MRPS18A, ELP1, ERCC2, SGO1, COQ4, PRELID3B, BARD1, MED12, PIK3C3, H2AC6, PPP1R2, H2AC7, SRSF2, SNUPN, KAT5, RNPC3, RNPS1, IPO7, ELP2, HNRNPK, BCL2L1, QRSL1, COXFA4, MCRS1, ZNF574, PWP1, NAA35, TBCD, KCNJ12, GMPPB, BRD4, PSMD1, SF3B4, KRT86, PPY, DHX15, ARPC3, STIL, EIF3F, SGF29, RPS18, H2AC4, CPSF3, CRNKL1, RAD51, HIGD2A, THAP11, XRCC6, ISY1, PPAT, GSDMA, WDR24, SLC4A5, PTPN23, TBCC, WDR70, NOP56, NOL9, DCTN6, HSF1, PSMC2, EIF3G, GLE1, ATP5MF, CTDNEP1, ZMAT2, SRP54, WDR36, VCL, KANSL3, ARPC4, PPP1R7, SNRNP70, CEP192, SLC9B1, H2BC18, SRF, EIF3A, SPC24, MRPL57, GPN1, H3-3B, PAM16, TFIP11, STX5, SNRNP27, SARS2, SCFD1, NCAPH2, ALG14, DROSHA, CARS1, NDE1, INHBE, LYRM4, DDX47, POLR3H, ZNHIT2, XPO1, SMG6, GSPT1, SRSF1, H2AC15, MDN1, ALG2, RNF8, SENP6, MRPL28, TSR1, LIN52, ANAPC5, RPS28, H2AC16, RBM10, URM1, TAF5, NKAP, KNL1, PISD, SNRNP25, DNTTIP2, BTF3, SCAP, ATP5PD, PCF11, SKA3, ATP1A1, TTF1, TIMM22, NHLRC2, NLE1, TOPBP1, LENG8, PAK1IP1, ATP6AP1, U2SURP, MRPL55, DHX38, GFM1, MAP1LC3B, PSMB6, CDC6, XRN2, EIF3E, CTU1, CHMP3, UTP6, INTS7, PREB, RCOR1, RPS25, NELFCD, GTF2A1, RBM28, PMPCB, PSMC1, SCYL1, MIS18A, GJA3, IPO13, ZBTB35, FBL, NCAPD2, ATP6V1B2, CFC1, EIF4E, HINFP, SDE2, PRAC1, DDX27, CDC7, U2AF2, LRRC37A3, NAPG, RPL17, CDK12, LSM10, GPN3, CCT3, TPRKB, DDX23, CIAO2A, EIF4A1, DDX59, EMC7, RPL15, RPS21, DUT, POU5F1B, DNMT1, TRIM37, TAF12, SPRR2G, TRRAP, RFC5, COPS6, PRELID1, MRPL53, NUTF2, H2AC20, RELA, COX5A, PSMB4, RPL3, COG1, CAMLG, TRMT112, SFPQ, MTG2, COIL, CENPK, EXOC2, GTF3C4, LAMTOR3, UBA3, SRP72, CLP1, PHF5A, H2AC8, UBE2M, EEF1B2, ZNF85, WDR1, KIF11, POLR2G, SOD1, AQR, ACLY, PHB1, PSMB2, SMARCE1, KLC2, MRPS34, GTF2F2, SIN3A, ELP6, MRPS12, HAUS8, TUBB, UBE2L3, POTEM, EIF5, POLR1F, ACIN1, TAF6, KIF18A, COQ2, CDK1, ZC3H13, TOMM20, PCYT1A, RAN, TRMT5, UGT1A6, CNOT3, VARS1, PDCD7, PRPF38A, SNRPA1, DAD1, ARPC2, PGGT1B, NME2, ECT2, CLTC, DPH3, CEP131, CCT2, KIF20A, MLX, MARS2, SSB, AURKB, SPCS2, TRAPPC4, POLR1A, TSFM, NOLC1, ATRIP, RTF2, UBR5, SCG5, MRPL49, DCTN3, DIMT1, SNRNP40, NAA20, OPA1, RBMX2, DNAJC8, NCAPG2, WDR25, SNAPC4, LSM2, PLK1, MZT1, RRP9, RAD51C, UBA1, HAP1, CCNH, NUP54, MED26, COX17, POLR1B, POLR1H, CIAO1, PSMA7, RPS23, RAD51D, HNRNPU, MRPS14, WARS2, BRCA2, DYNC1I2, TIMM23, YJU2, PRMT5, ELP3, PRPF6, ATP5MG, IFITM3, COPA, TIMM8A, ACTR1A, TANGO6, PRKRIP1, DIS3, PSMA5, TBCE, ALDOA, ADAT3, MED20, LRR1, SPC25, COX6C, PHAX, UBA5, TSLIG1, KIN, SART3, MBTPS2, MT1A, CYP4F2, RASA4, PEF1, TOP3A, KLHL11, GTF2H3, SNRNP48, NKAPD1, AHCTF1, RPS19BP1, THOC7, GABPB1, HMGN2, JAZF1, EIF2B5, PRPF39, PPIL2, DDX6, TSEN2, CEP97, DTL, KCMF1, KDM2A, CLSPN, PGD, RPL24, TSPYL5, POLR2I, AFG3L2, INTS1, COPZ1, NFYB, MAD2L1, HAUS5, NDUFA11, FEN1, EIF3M, GPR61, CENPI, NUFIP1, CHAF1B, MLST8, RRP15, VPS41, SRP14, NDUFS2, RPS11, POLR3B, POTEG, LCE1A, WDR55, CDC5L, MRPL43, ATP6V1F, MED22, SARS1, EIF3L, ZNF236, STARD7, NDUFS8, NCBP1, ATP5MC1, POLR2C, RCC1L, EHMT2, H2AZ1, RPS7, PA2G4, CPSF1, TBP, MMS22L, SMU1, TNNT2, RRS1, SNRNP200, PABPN1, NDUFB9, NMD3, XRCC5, TTI2, DDX49, NEDD1, CUL1, MTPAP, NUP50, C9orf78, EP400, PKM, GTF2E1, POM121C, NUP88, WDR18, GTF2E2, COX7C, SEC13, BYSL, RPS14, FECH, ACTR8, MAGEA6, MED28, KRABD5, NUS1, PDCD5, HGS, RTRAF, THOC6, TAF1, AAMP, SUPT4H1, GTF2B, DHPS, SURF6, ALG11, MT1E, ALG1, EIF3I, CFAP298, PRRC2A, NSMCE3, CDC42, RPS2, MCL1, MBTD1, SNRPD1, RPLP2, SRP68, H3C11, WDR83, POLE2, TLN1, URB1, BPTF, MCM10, DUXA, WDR82, CTPS1, GPKOW, MTOR, NFYC, AFG2A, DONSON, MRPL32, SMG1, ATP2A2, H2BC15, PGAM1, HSPD1, C18orf21, MARS1, HMGCR, RPS9, SF3B5, PIK3R4, MRPS21, NDC1, RPN2, DNAAF10, DHX37, TPR, MRPL12, METTL16, ZBTB17, ATP5PB, EIF3H, NBAS, CSNK1A1, MRPL10, PNISR, ARIH1, TUBA1B, ATP6V1C1, RNF123, MRPL45, HNRNPM, CDK7, RPP38, YJEFN3, ILF3, DR1, MTREX, ANAPC2, MED8, NDUFB10, BUD31, PLA2G10, MRPL27, BUB1B, BORA, RACGAP1, CFAP20, TAMM41, ACTR6, MRPL21, SART1, MAX, SMG5, WASHC2A, MED7, PRPF38B, IFNA21, TUBGCP3, ARL2, MED14, FPGS, TFAM, ZRSR2, ERCC3, FNTA, RPL26, TTF2, GINS2, PSMD4, UBE2N, PUF60, HSCB, NDUFA2, PTPA, POLA1, RINT1, NDUFS5, PIP5K1A, RANBP2, RBM25, SCD, DCLRE1B, NDUFA13, PRUNE1, RNF20, NCAPD3, ALYREF, RPSA, HAUS4, CCNA2, PPP1R12A, COA7, DNM2, TUBA3D, RAD9A, TPI1, UBAP1, ZC3H8, LTV1, EIF3D, UBA52, MRPL33, INTS9, RPL35A, NCAPG, COPE, RPL12, RMI1, POLR1E, CHEK1, PPP2R1A, UBQLN4, PPP1R11, GOT2, FAU, PFDN5, XRN1, RTTN, STX18, SRSF10, ACTL6A, H2BC4, NAT10, POLR2E, RPL18A, CCAR1, SPATA31A6, RBMX, STAT5A, UBB, EEF1G, CUL2, EPOP, CDC16, TSEN34, SNRPD3, TIMELESS, RPA3, METTL14, RPL23A, MRPL16, CHAF1A, RPS10, NSF, MCM3AP, CCNL1, TRNT1, UTP14A, CRIPTO, RIOK1, VMP1, SEC61A1, TAF13, NMT1, BACC1, NUBP2, MRPS28, POLR2D, RIOK2, NAA10, METTL17, TADA2A, ZNF335, PSMC6, MVK, RPF2, TEFM, WBP1, COG3, CLASRP, PRPF3, TCP1, TIMM9, EXOSC6, CHERP, WDR77, SUMO2, PPP1R15B, PSMC4, GBF1, WBP11, BUD13, RBM48, WDR74, CFL1, ZC3H3, GGPS1, PPRC1, CD8B, VPS54, FARSA, DPF2, GFER, NOL7, PRPF40A, PPP1CB, BCLAF1, MRPL35, WDR12, KIAA1143, RNF168, KRT8, CDAN1, WDR43, ATP6V1E1, CACTIN, HAMP, NHP2, DOHH, GTF3C3, CRLS1, SLC39A7, MOCS3, RPL23, TICRR, NFS1, ACO2, NDUFB4, ELL, ATP5F1D, RPS6, RPL9, RPS16, CIT, MRTO4, ZBTB11, DNAJC9, MED29, BAK1, NDUFA8, SMC6, XPO5, BIRC5, POLR3F, TXNL4A, TRAPPC1, CAP1, ARMC7, EIF5A, ZNF492, MVD, HAUS2, NDUFAF1, EXOSC3, VDAC1, PFN1, MRPS24, WEE1, ACTR10, PSMA3, AARS1, SRP9, EIF1, RPS5, PRPF18, DKC1, NXF1, POLR2H, CCT5, NISCH, CCDC107, OTOP1, HAUS7, DHX33, SUPT6H, BNIP1, SKP2, SYMPK, NEDD8, RPS15A, NELFB, PSMD8, DARS1, PRKRA, VCP, RTCB, TFDP1, RPA2, EIF4G1, DMAP1, NUP35, VHL, ZNF468, NASP, LSM3, AGAP6, ATP6V1G1, KPNB1, PRC1, TMA16, SF1, NPM1, MBTPS1, UBTF, VPS13D, PGAM4, RPL11, NDOR1, SAE1, YJU2B, HSPE1, TLCD1, RPL19, PARS2, POLR1C, EIF4A3, H2AC17, NUP98, AP2S1, TAF10, YBX1, CENPC, ISCA2, PCBP1, PES1, USP7, EXOC1, PELO, HEATR1, PCBP2, INTS2, EIF6, KARS1, TRA2B, CNOT1, CMPK1, MFAP1, NOB1, NSA2, SNU13, LIN54, TAF2, CLNS1A, NUDCD3, EFL1, RPS4X, TARS2, ELAC2, YRDC, RPL4, THOC1, WDR46, EDC4, VIRMA, RAC1, CENATAC, GABPA, RPL18, CHTOP, NCAPH, TACC3, RTEL1, INTS4, SEC61G, POLR3E, HAUS3, NVL, WDR7, CHD4, GCN1, SEC61B, PTTG1, RCL1, TIMM29, UTP23, CDC37, CRCT1, USE1, TGS1, PSMA1, SOD2, SLC39A10, BOP1, USP17L5, ARFRP1, POLR2B, USP10, CDC23, COX5B, H3C13, KATNB1, CEBPZ, RABGGTA, PHF12, MAGOH, EEF2, EXOSC1, MT1H, FCF1, ORC4, PTCD3, RPP40, MED17, MTBP, ZPR1, EIF4B, CCNK, DDX46, MRPL24, ATP6AP2, ATP6V1D, FDXR, YKT6, TAF7, LUC7L3, PPIL4, NFATC2IP, SNW1, KIF14, HOXC10, RPL37A, SSRP1, C1QBP, TOR2A, RARS1, GPS1, AURKAIP1, FTSJ3, YPEL1, SPTLC1, RAD17, SMC3, CKAP5, HYPK, HUWE1, VPS52, H2AX, PFDN1, PLK4, USPL1, SRRT, CXCL2, CUL3, UROD, MRPL4, PSMA2, CENPL, CACNB3, AKIRIN2, SMC2, MCM7, MRPL50, EFTUD2, SNRPD2, EIF2B1, AIRIM, YEATS4, RNF113A, DSN1, ZNF207, TUBGCP2, CENPM, GNB1L, AHCY, PPP4R2, H2BC6, SNRNP35, SAP18, DNAJC17, TAF8, GET3, IK, POP7, MRPS25, TOP2A, LTO1, ESPL1, NOP16, VMA12, POTEI, RBM19, CMTR1, POP1, MED11, PPIAL4G, USP8, SUDS3, RPF1, CHCHD4, NIFK, MCM3, SF3B2, FNBP4, PSMD7, DNAJA3, SNAPC2, PPIA, VPS18, LAS1L, DHDDS, CTNNBL1, GRPEL1, PSMA4, METAP2, ZNHIT1, MCM5, ABCE1, RPAP2, MRPS5, VPS72, PSMA6, POLD2, PPP4C, RCC1, YEATS2, DDX11, MFN2, EXOSC7, RFC2, RRP7A, COPS8, SKIC8, VPS51, LAMTOR2, SMARCA5, MRPS23, RPL10A, RPS12, ZFC3H1, PFDN6, SNAPIN, SERBP1, SPRTN, FXN, WDR75, PRIM1, PSMD3, UTP18, RBM42, MANF, FIP1L1, ICE1, NDUFB7, RSL1D1, DDOST, CCDC43, ARF4, POLD3, KAT8, RPAP3, GTF3C1, HAPLN2, PCID2, EIF3B, HS6ST1, PMF1, CSE1L, USP5, WARS1, MIS18BP1, LONP1, TRAPPC3, HSPA9, CCT4, RRP1, YAE1, MASTL, ALG13, BRD8, ATR, FAM229A, EXOSC4, ATL2, NOP10, KDM8, GTPBP4, GAPDH, DDX56, RPL22, NPAT, UXT, GTF3C2, SFSWAP, EXOSC5, CLEC18C, THOC2, PPP6C, LST1, KIF4A, MIS12, RBX1, KRR1, COPS4, THG1L, TUBGCP4, PPAN, FOXD4, PHB2, SLC16A5, TUBA1C, DBF4, VPS16, TTC1, PSMG2, IFNL2, CDC20, HCFC1, ORC1, LILRA6, RPL27A, NOP53, CENPT, SMC1A, RPL31, CHMP7, IMPDH2, NOL8, SF3B1, MAD2L2, RAD21, SYF2, RPS13, POLR2F, SPDYE1, NOL6, TIPIN, BUB3, RFC1, RABL2A, TUBG2, POLR3C, TBCB, POLR1G, UPF1, SEH1L, PNO1, RPLP0, SUGP1, UTP20, RPS27A, CTDP1, SCNM1, COPS3, NELFE, SSU72, NOPCHAP1, CINP, MSTO1, NPLOC4, UTP3, ESF1, RPTOR, POMP, BRF1, SARNP, TIMM44, TMEM258, CDC26, PYROXD1, ACTR3, TUBGCP6, MKRN1, FAAP100, RUVBL2, RPS8, GOSR2, RBBP4, COG2, EXOC8, JMJD6, NIP7, ZNF559, TRAPPC11, RPL8, RPL36, WDR3, RPL13, ZNF830, NDUFB3, VPS28, TSEN54, NUP107, PDPK1, PTMA, SRFBP1, H2AC11, RBM8A, PI4KA, HNRNPL, ISCU, TPT1
Column: 12864_2021_8129_MOESM1_ESM.xlsx-FiPer_Fixed-Gene

Paper: PMC8597285 (part 6 of 11)
